Paper: PMC8857276
Source: Rummagene, which extracts columns of genes from supplementary tables. Genes are given as human symbols even where the study used another organism, and not in the table's order.

Column: 41598_2022_6830_MOESM3_ESM.xlsx-Up-regulated_genes-symbol
Caption: 0.01 and a │log2 (FC)│ ≥ log2(1.5) were identified as differentially expressed genes (Table **S2**)  Supplementary Information 3
Genes (57): BIRC3, BSND, CA6, CATSPERB, CD28, CD3E, CD3G, CD4, CD5, CD5L, CD6, CD8A, CD8B, CDHR1, CES4A, CHMP4C, CR2, DPP4, ELOVL4, EPHX2, FCRL3, GCNT4, GPRIN3, HOOK1, HPGDS, HSD11B1, IGSF9B, IL23R, ITK, MAF, MAL, NAP1L2, NAP1L3, NELL2, PCSK5, PLA2G2C, PRDM16, PRKCA, RIC3, RLN1, RNF157, RORC, SDR42E1, SELP, SIRPG, SNX9, SPIN3, STAT4, STON2, TC2N, THEM4, THEMIS, TMPRSS13, TRAT1, TRPC6, UBASH3A, USP44

Column: 41598_2022_6830_MOESM3_ESM.xlsx-Down-regulated_genes-symbol
Caption: 0.01 and a │log2 (FC)│ ≥ log2(1.5) were identified as differentially expressed genes (Table **S2**)  Supplementary Information 3
Genes (299): AADACL4, ABHD3, ACBD7, ACSM4, ACTL6B, ADAMTS7, AEBP1, AJAP1, AK7, ALX4, ANGPTL6, ANK2, ANKRD30B, AP1B1, AP1M2, ARHGAP29, ARL9, ASAP2, ASPHD2, ATP6V0A4, ATP6V1C2, BCL11A, BCL7A, BCL9, BIRC7, BNIP5, BTNL9, C19orf81, C1QTNF9B, CACNA1A, CACNB2, CAPN9, CBX2, CCDC106, CCDC62, CCDC8, CCNB1IP1, CCNJL, CCT8L2, CDCA7, CEL, CELSR2, CERS1, CFAP251, CHAT, CHST10, CIB4, CIMIP2C, CLIP2, CPXM1, CREB3L3, CYP39A1, DHRS2, DIRAS1, DKKL1, DNAAF9, DNALI1, DNM1, DNMBP, DOK4, DPF1, DRD5, DSC3, DSG2, DUSP15, E2F6, EPO, ERC1, ERGIC1, EXTL1, EYA4, FAAH, FADS2, FADS3, FAM107A, FAM180B, FAM47A, FARP1, FBN3, FBXW10, FCHSD2, FGFR4, FHAD1, FJX1, FLRT3, FOXL1, FRG2, FRG2B, FZD2, FZD8, GAMT, GDF11, GFAP, GJB7, GJC1, GLI3, GNPTAB, GPR142, GPR32, GREB1, GTF2IRD1, GTF3C5, GUCY1A1, HAP1, HDDC2, HEY2, HHEX, HMGA1, HNF1B, HOMER1, HORMAD2, HOXA1, HOXA3, HOXA5, HOXA6, HOXC4, IGDCC3, IGF2BP1, IGFBP6, INKA1, INSR, INSRR, IRX3, IRX5, ISM2, ITPR1, KASH5, KCNK15, KCNK3, KCNN1, KCTD1, KIAA1549, KIF25, KIF26B, KIF7, KLF15, KLF17, KRT28, LAMB1, LAMB4, LCN8, LIPT2, LMTK3, LONRF1, LPAR5, LRP2BP, LRP8, LRRC3B, LRRC4B, LRRC56, LUZP1, LYRM4, MARK4, MDGA2, MEF2C, MEX3A, MEX3B, MIB1, MMP15, MXRA7, MYOCD, NETO1, NEURL1B, NEXN, NKAIN1, NKAIN4, NLGN2, NLRP11, NOVA1, NPHP4, NRTN, NT5DC2, NTHL1, OR10G4, OR10G7, OR10G8, OR10G9, OR10S1, OR4D5, OR6M1, OR6T1, OR8D4, PABPC4L, PACSIN3, PARP1, PATZ1, PAX5, PCDH10, PCDH8, PCDHB11, PCSK4, PHETA1, PHLDB3, PHLPP1, PIK3AP1, PIK3C2B, PIK3C2G, PIK3C3, PIK3R3, PKD2, PLAG1, PLK5, POU3F2, PPFIA3, PRKCG, PROCR, PRODH2, PRRG1, PRTG, PSKH2, PTPRG, PURG, RAB6C, RAD52, RCOR2, RERGL, RGS12, RND1, RPP40, RTL9, RTN4R, RTN4RL2, RUNX1, SCARB1, SCN4A, SDC2, SERPINE1, SFXN2, SHH, SHISAL1, SLC30A3, SLC32A1, SLC35F2, SMARCA4, SMTNL2, SNX25, SOX1, SOX11, SOX7, SPMIP7, SPRING1, SPTAN1, SRGAP3, SRRM3, SRSF12, STARD13, STMN1, SULT1C3, SVOPL, SYT3, TAFA4, TAGLN3, TAPT1, TCF12, TCF23, TCF24, TCFL5, TFPI, TGFB2, THSD1, TLCD5, TMEM196, TMEM201, TMEM225, TMPRSS11F, TNFRSF13C, TRAK1, TRIM24, TRIM9, TRNP1, TRPM4, TTLL9, TYRO3, UBQLN3, UBTD2, UGT3A1, ULBP2, UNC13A, UNC13B, VASH2, VGLL4, WASF1, WNT4, XIRP1, YEATS2, ZBTB42, ZFTA, ZHX2, ZIM2, ZNF114, ZNF423, ZNF439, ZNF536, ZNF560, ZNF629, ZNF70, ZNF74, ZNF792, ZNRF1

Column: 41598_2022_Article_6830.nxml--Gene_symbol
Caption: The signature gene, shrunken centroids and standard deviations are defined in Table **1**  Values of parameters in predictive model equationIGF2BP1KCNK3NKAIN4GREB1LAMB4ADAMTS7KIF26BNETO1TRIM9RAB6CTYRO3KCNN1HAP1CCDC155
Genes (14): ADAMTS7, GREB1, HAP1, IGF2BP1, KASH5, KCNK3, KCNN1, KIF26B, LAMB4, NETO1, NKAIN4, RAB6C, TRIM9, TYRO3
